Paper: PMC6192389
Gene lists read by software from the paper's tables and supplementary files (Rummagene). Names were converted to human gene symbols, whatever the organism studied; row order is not kept.

Column: BRB3-8-e01062.nxml--Gene_name
Caption: The **2**  Differentially expressed plasma proteins in RLS identified by ESI‐Q‐ToF‐MS analysisC3SERPINA1A1BGORM1HPC4AIGKCKNG1IGHA1IGLC2
Genes (7): A1BG C3 C4A HP KNG1 ORM1 SERPINA1
